Paper: PMC12397189
Source: Rummagene, which extracts columns of genes from supplementary tables. Genes are given as human symbols even where the study used another organism, and not in the table's order.

Column: 10142_2025_1679_MOESM1_ESM.docx-0-Gene_symbol
Genes (5): THUMPD3, GAPDH, EIF4ENIF1, DRG1, SETD5
